Paper: PMC10320026
Source: Rummagene, which extracts columns of genes from supplementary tables. Genes are given as human symbols even where the study used another organism, and not in the table's order.

Column: main.pdf-3-Group
Genes (5): BAG6, C6orf47, CLIC1, GPANK1, PRB3
